Source: Rummagene, which extracts columns of genes from supplementary tables. Genes are given as human symbols even where the study used another organism, and not in the table's order.

Genes (8): APOH, F5, GRIK1, NDUFS1, PLG, PMS2, SLC12A5, SLC25A2
Column: v1.xml-Table_1-Gene_Name

Paper: PMC4809242
